Paper: PMC11809027
Source: Rummagene, which extracts columns of genes from supplementary tables. Genes are given as human symbols even where the study used another organism, and not in the table's order.

Column: 12865_2025_Article_684.nxml-Table_1-group
Genes (8): C12orf57, C2, C3, C4A, C5, C6, C7, C9

Column: 12865_2025_Article_684.nxml-Table_2-group; 12865_2025_Article_684.nxml-Table_3-group
Genes (6): C2, C3, C4A, C5, C6, C7
